Paper: PMC11322189
Gene lists read by software from the paper's tables and supplementary files (Rummagene). Names were converted to human gene symbols, whatever the organism studied; row order is not kept.

Column: 41598_2024_69465_MOESM11_ESM.pdf-0-CTSC
Genes (39): DDIT4, GNG11, HILPDA, GDE1, DBF4, EML4, DPY19L1, FAIM, EXOC5, GABARAPL1, DNAJB4, CUL1, ERCC6L, DNAJB1, EIF2B1, DDIT3, GET1, EGLN1, HMG20A, FJX1, GTF2H5, GRB14, EXOC3, GCNT1, HGSNAT, E2F5, GEMIN6, ELP5, GLA, DAPP1, DENND4C, ERAP2, FASTKD3, GALNT7, DACT1, CXCL2, EID1, GADD45A, DNAAF2

Column: 41598_2024_69465_MOESM12_ESM.pdf-0-Gene_Symbol
Genes (248): MVP, ASPH, COL4A1, LSM5, PSMD2, ICAM1, HSPA6, CLTB, PRSS23, RRP8, ITGB1BP1, PCK2, DUSP4, PRKAG2, SERPINA3, COG2, KIF2C, NUP85, FOSL1, DDIT3, MAP7, UBE2C, EIF4EBP1, CSRP1, AURKB, HMOX1, GABPB1, ERBB2, CDC25A, DUSP6, ADO, H2BC12, EZH2, ICMT, BASP1, B4GAT1, CCNA2, P4HA2, TUBB6, CXCL2, POSTN, TIMM9, RUVBL1, MRPL12, CDC25B, HSPA8, ELOVL6, PARP1, WIF1, PLCB3, MYC, RRP12, VAV3, SMAD3, DPYSL2, NRIP1, CANT1, PIN1, BAG3, RFC5, BLCAP, ID2, JUN, RFC2, WFS1, MMP1, SPDEF, KLHL21, RGS2, DNAJB2, ARHGAP1, CNOT4, CDK1, ARID4B, CCNB2, TSPAN4, DDIT4, CDK7, PIP4K2B, HBB, PGM1, ZNF473, NUSAP1, MYBL2, GATA3, HSPD1, BIRC5, ABHD4, LOXL1, COL1A1, CCDC85B, PHGDH, BNIP3L, NPC1, PLK1, AKR7A2, CEMIP2, SOX4, PAFAH1B3, GFPT1, FHL2, IGFBP3, IER3, S100A13, C2CD5, PGRMC1, NUDCD3, PMAIP1, KLHDC2, KCTD5, JMJD6, BAMBI, NPDC1, GOLT1B, PCLAF, DNAJB1, LSM6, VAT1, TLE1, HOXA10, CCNB1, HMGCS1, CHMP4A, ABCB6, CDC20, NFKBIB, IGHMBP2, ATF5, SERPINE1, AKAP8L, KHDC4, RRS1, LOXL2, DHRS2, HSPB1, SORBS3, STEAP1, IARS2, PAX8, HADH, KIF20A, GPER1, CHMP6, FN1, CEBPA, PRR7, TWF2, EPHB2, STX1A, LBR, CDKN1A, DHRS7, PCNA, PNP, PXDN, TNIP1, MPC2, XBP1, PTGS2, BHLHE40, PPARG, ALDOC, S100A4, PPP2R5E, TSC22D3, CEP15, GADD45A, EPHA3, ZFP36, DHDDS, ALDH1A1, ADI1, CCL2, LIG1, SESN1, ITGB5, NXF1, INSIG1, MLLT11, LTF, PXMP2, CRABP2, ARHGEF2, TMEM97, ETFB, SCGB1D2, MLEC, PPP1R15A, TPM1, UGDH, GALE, STMN1, DHX29, KDM3A, DAG1, TP53, DLGAP5, ANXA7, GATA2, JADE2, HSPA1A, TIMELESS, CLIC4, DDAH1, NIPSNAP1, BNIP3, MELK, MIF, DERA, SLC1A4, SQSTM1, MCM3, AKR1C3, CYB561, CDC45, RAP1GAP, VIM, HERPUD1, SCAND1, CD320, PIK3R3, ADGRE5, NFKBIA, PSMB8, BLMH, TEX10, RELB, MCOLN1, NFIL3, TOP2A, FYN, HMGA2, NR2F6, SUV39H1, TXNRD1, MTHFD2, YKT6, BDH1, CTSL, PFN1, GRB10, MYO10, GLRX, STUB1, EIF5, GADD45B, METRN, TYMS

Column: 41598_2024_69465_MOESM13_ESM.pdf-0-Gene_Symbol
Genes (249): MLLT11, CCNB1, MMP1, CEBPA, DERA, DDAH1, MSN, CSRP1, JUN, LOXL1, NFIL3, MT1E, IGHMBP2, CDC45, PRKAG2, OLFM4, MELK, TIMP1, ST3GAL5, MYC, CHMP4A, TRAPPC3, IGFBP3, DNAJB1, KYNU, PRR7, CADM1, JMJD6, TGFBR2, AKR7A2, HMGA2, SERPINE1, FAS, VIM, PSMD2, CDC25B, RAI14, MAL, COL1A1, HOOK2, HJURP, FBXO11, HES1, EEF1A2, HOXC6, CD320, SMAD3, CYTH1, DHRS2, SUV39H1, SCAND1, RPS6KA1, PCNA, LGALS1, CYCS, PTGS2, MAPK13, PPP2R5E, GNAI2, BAMBI, NR2F6, MCM3, NUDCD3, PDGFA, SLC75A1, SELL, MOK, TUBA4A, PPP2R5A, ABL1, AGR2, SPTLC2, PMAIP1, RAP1GAP, KHDC4, RFTN1, NPDC1, RFC2, SERPINA3, BDH1, FRS2, POLE2, CAPN2, HSPB1, COL11A1, DNAJA3, PTPN6, CDK5R1, ARPP19, TNIP1, SLC1A4, NFKBIA, SDC1, PAPSS2, UBE2C, ITGB1BP1, TSPAN4, HP, KRT8, CD9, EZH2, GOLT1B, PIK3C2B, UGDH, MRPS16, PSMB8, DNMT1, CNDP2, MAP7, ADO, BIRC5, ARHGDIB, CXCR4, TMEM97, PRKCH, TIMM9, BACE2, GATA2, IER3, BMP4, GADD45A, BNIP3, HMOX1, RFC5, CLTB, SQOR, HACD3, IARS2, MIF, NDUFA9, HOXA10, DUSP6, HSD17B11, CES1, DUSP4, WIF1, XBP1, DDIT4, PLCB3, DENND2D, KLHL21, DHDDS, ZWINT, CBR3, GADD45B, KDM5A, KCTD5, DHRS7, SESN1, TUBB6, CCNA2, ADGRE5, SLC38A1, TBX2, CASP2, LOXL2, EIF5, H2BC12, SPR, SPP1, TXNRD1, C2CD5, CEMIP2, ITGAE, CXCL2, COPS7A, PLK1, GATA3, SFTPA2, CDC20, AURKB, S100A4, PPARG, SPDEF, BAD, CTSL, POLD4, PDHX, NPR3, CLIC4, GNPDA1, KCNK1, GJA1, HERPUD1, PPBP, COG2, CDK1, GLOD4, RNH1, ICAM1, GFPT1, GLRX, FBXO21, RPS4Y1, STX4, GALE, HADH, ARHGEF2, ZW10, HSPA8, CDKN1A, DPYSL2, TSC22D3, LTF, DNTTIP2, TXNDC9, BAG3, ADRB2, HSPA1A, SPAG4, NT5E, FHL2, ATP6V1D, CANT1, ERBB2, TOP2A, ATF5, PRSS23, S100A6, TIMELESS, TLE1, SLC25A14, STUB1, FN1, BHLHE40, SFN, NRIP1, DDX42, LCN2, TP53, RELB, TRIB1, SFTPB, RRS1, RGS2, KIF2C, ELOVL6, FOSL1, GRB10, LGALS4, PHGDH, TPM1, ASS1, CCDC86, CCDC85B, NDUFS6, ARL4C, P4HA2, YKT6
